Gene lists read by software from the paper's tables and supplementary files (Rummagene). Names were converted to human gene symbols, whatever the organism studied; row order is not kept.

Genes (308): ABRACL ACTA1 ACTC1 ADCY1 AGR3 ANXA2 APOA1 ARPP21 ARX ASCL1 ASPM ATP1A2 ATP1A3 BARHL1 BBC3 BCAN BCL11A BCL11B BEX5 BHLHE22 BIRC5 BST2 C11orf87 C19orf33 CA2 CA8 CACNG3 CALB1 CALB2 CALY CAMK2N2 CAMKV CBLN1 CCN2 CCNB2 CD3G CDC42EP5 CDK1 CDKN1A CDKN3 CELF4 CENPF CFAP126 CFAP90 CHD5 CHGB CIMAP3 CKM CLDN18 CLDN4 CLDN5 CNTNAP4 COL11A1 COL1A1 COL1A2 COL3A1 COL6A2 COL6A3 CORO1A CRABP1 CRYAB CRYM CXCL14 CYBA DAPL1 DCN DDIT3 DES DIRAS2 DLK1 DLL1 DLX1 DLX2 DLX5 DMKN DOK5 DSP DTX4 DUSP26 DYNC1I1 EDNRB EFEMP1 EGFR ELAVL4 EMX1 EMX2 ENO3 EOMES EPCAM EPHA5 ERBB4 ETS1 ETV1 FAM107A FAM89A FCGRT FEZF2 FGFBP3 FOLR1 FOXG1 FXYD3 FXYD7 GABRG2 GAD1 GAD2 GADD45A GADD45G GINS2 GLI3 GMFG GOLGA8A GPC2 GPR22 GRIA2 GTSE1 H2AC16 H2BC15 H2BC18 H3-5 H3C13 H4C9 HES5 HES6 HOPX HRK HTR2C HTRA1 ID4 IFITM3 IGFBP4 IGFBP7 IGFBPL1 INSM1 IQGAP2 IRX1 ITPR1 KCNMA1 KISS1R KLHL13 KRT18 KRT19 KRT8 LEF1 LGALS1 LHX1 LHX2 LHX5 LIMA1 LIMK2 LMO3 LTB LTC4S LUM MAB21L1 MAD2L1 MBNL1 MEF2C MEIS2 MFAP4 MFGE8 MGP MGST1 MKI67 MRLN MSMB MSX1 MT2A MYH3 MYL1 MYL11 MYL4 NDRG1 NEB NEFL NES NEUROD1 NEUROD2 NEUROD6 NEUROG2 NHLH1 NRN1 NRXN3 NTRK2 NUF2 NUPR1 NUSAP1 OGN OLIG1 OLIG2 PAX2 PBK PCLAF PCOLCE PCP4 PCP4L1 PDE1A PGF PHLDA2 PKIB PLAAT3 PLAC9 PLTP PMCH PMP2 PON2 PRKCB PRRX1 PRSS1 PRSS2 PTPRC PTTG1 RAB3B RAB3C RALYL RBP1 RCAN2 RCOR2 RELN RFX4 RGS8 RND3 RORA RSPO2 RSPO3 S100A11 S100A16 S100A6 S100B SATB1 SCG2 SCG5 SCGN SCN2A SCN3B SCN9A SCRG1 SERPINA1 SERPINE2 SERPINF1 SFRP1 SGCA SGO1 SKAP1 SLA SLC1A3 SLC1A6 SLC32A1 SMOC1 SNAP25 SNCA SOX2 SOX3 SOX5 SP5 SP9 SPARCL1 SPC25 SPINK1 SPMIP6 SPOCK1 SPOCK3 SRRM4 STMN2 SULF1 SYNE2 SYT5 TAC1 TAC3 TBR1 TCF7 TCIM TFAP2A TFAP2B TFF1 TFF2 TFPI TGFB1 TIMP1 TNNC2 TNNI1 TNNI2 TNNT2 TNNT3 TOP2A TPBG TPD52 TPM2 TPX2 TRPM3 TSPAN19 TSPAN8 TTN TTR TTYH1 TUBA1C TUBA4A UBE2C UNC5D VGF VSNL1 WLS ZBTB18 ZCCHC12 ZFHX4 ZNF385D ZNF704 ZNF90 ZWINT
Column: NIHMS2142929-supplement-2.xlsx-4_CO_120DIV_Top20Markers-Gene_Name

Paper: PMC12934246
